Paper: PMC9194911
Source: Rummagene, which extracts columns of genes from supplementary tables. Genes are given as human symbols even where the study used another organism, and not in the table's order.

Column: v1.xml-Table_2-Diagnostic_method
Genes (16): ODAD2 RSPH4A ODAD1 DNAH5 DNAH11 RSPH1 HYDIN DNAAF2 CFAP300 CCDC39 DNAAF11 DNAAF1 DNAI1 CCNO CFAP221 CCDC40
